Paper: PMC12359902 (part 3 of 3)
Gene lists read by software from the paper's tables and supplementary files (Rummagene). Names were converted to human gene symbols, whatever the organism studied; row order is not kept.

Column: 40478_2025_2084_MOESM5_ESM.xls-CTX_comp-gene
Genes (1207): AAK1, AARS2, AARSD1, ABAT, ABCA2, ABCD3, ABCF1, ABHD11, ABLIM1, ABLIM2, ABLIM3, ABR, ACAA2, ACACA, ACADVL, ACAT1, ACAT2, ACLY, ACO2, ACOT7, ACSF2, ACSF3, ACSL3, ACSL6, ACSS1, ACTB, ACTN1, ACTN2, ACTN4, ACTR1A, ACTR1B, ACTR2, ACTR3, ADAP1, ADAR, ADCY2, ADD1, ADD2, ADD3, ADH5, AGAP2, AGAP3, AGFG1, AGPS, AGRN, AHCYL1, AHNAK, AHNAK2, AHSA1, AIMP2, AIP, AK1, AK4, AK5, AKAP10, AKAP12, AKR1A1, AKR1B1, AKR1C1, AKR7A2, AKT1, AKT3, ALDH18A1, ALDH2, ALDH4A1, ALDH5A1, ALDH6A1, ALDH7A1, ALDOA, ALDOC, ANK1, ANK2, ANK3, ANKFY1, ANKMY2, ANKS1B, ANLN, ANXA1, ANXA5, ANXA6, ANXA7, AP2A1, AP2A2, AP2B1, AP2M1, AP3B2, AP3D1, APBA2, APPL1, AQP1, AQP4, ARCN1, ARF4, ARF6, ARFGAP1, ARFGAP2, ARFGEF2, ARFGEF3, ARHGAP1, ARHGAP26, ARHGAP35, ARHGAP39, ARHGAP44, ARHGDIA, ARHGEF2, ARHGEF6, ARHGEF7, ARL1, ARL2, ARL3, ARL8B, ARMC10, ARPC1A, ARPC2, ARPC3, ARPC4, ARPC5L, ASAH1, ASMTL, ASNS, ATAD1, ATAD3A, ATAT1, ATG2B, ATG3, ATIC, ATL1, ATP1A1, ATP1A2, ATP1A3, ATP1B1, ATP1B2, ATP2A2, ATP2B1, ATP2B2, ATP2B4, ATP6V0A1, ATP6V0C, ATP6V0D1, ATP6V1A, ATP6V1B2, ATP6V1C1, ATP6V1E1, ATP6V1G2, ATP6V1H, ATPAF1, BAG6, BAIAP2, BCAN, BCAS3, BCR, BGN, BIN1, BLVRB, BRAF, BROX, BRSK1, BRSK2, BSN, BTN3A3, C2CD2, C2CD4C, CA2, CACNA2D1, CACYBP, CADM3, CADPS, CALR, CAMK1D, CAMK2A, CAMK2B, CAMK2D, CAMK2G, CAMK4, CAMKK1, CAMKK2, CAND1, CAND2, CANX, CAP1, CAP2, CAPN1, CAPRIN1, CAPS, CAPZA1, CAPZA2, CAPZB, CARNS1, CASKIN1, CBR1, CCAR2, CCT2, CCT3, CCT4, CCT5, CCT6A, CCT7, CCT8, CD59, CD81, CD9, CDC42, CDC42BPB, CDH2, CDK18, CDK5, CELF2, CEP170, CEP170B, CFL1, CFL2, CHCHD3, CHDH, CISD1, CIT, CKAP5, CKB, CKMT1A, CLASP2, CLDN11, CLIC4, CLTC, CLU, CLVS2, CMPK1, CNDP2, CNKSR2, CNP, CNRIP1, CNTN1, CNTNAP1, COASY, COL12A1, COL18A1, COL1A2, COL4A2, COL6A1, COL6A2, COL6A3, COMT, COPA, COPB1, COPB2, COPE, COPG1, COPS2, COPS4, COPS7A, COQ9, CORO1A, CORO2B, CORO7, COX4I1, COX5A, COX5B, COX6A1, COX6B1, COX6C, COX7A2, COX7A2L, COXFA4, CPNE1, CPNE6, CRAT, CRIP2, CRMP1, CRYAB, CRYM, CS, CSDE1, CSE1L, CSK, CSRP1, CST3, CSTB, CTNNA2, CTNNB1, CTNND1, CTNND2, CTPS1, CTSB, CTSD, CTTN, CYB5R3, CYC1, CYFIP2, CYRIA, DAAM2, DBN1, DBNL, DBT, DCLK1, DCLK2, DCN, DCTN1, DCTN2, DCTN4, DDAH1, DDB1, DDX1, DDX17, DDX39B, DDX3X, DDX5, DGKB, DGKQ, DHX9, DIRAS2, DLAT, DLD, DLG2, DLG4, DLGAP1, DLST, DMD, DMWD, DMXL2, DNAJA1, DNAJA2, DNAJA3, DNAJB1, DNAJB2, DNAJB4, DNAJC6, DNM1, DNM1L, DNM2, DNM3, DOCK3, DOCK4, DPYSL2, DPYSL3, DPYSL4, DPYSL5, DRG2, DST, DSTN, DUSP3, DYNC1H1, DYNC1I1, DYNC1I2, DYNC1LI1, DYNC1LI2, DYNLL1, DYNLL2, DYNLT3, ECHS1, EDC4, EEF1A2, EEF1D, EEF1G, EEF2, EFHD2, EHD1, EHD3, EIF2AK2, EIF2B2, EIF4A1, EIF4A2, EIF4G2, EIF4H, EIF5, ELMO1, ELMO2, EMD, ENDOD1, ENO1, ENO2, ENOPH1, ENPP6, EPB41L1, EPB41L2, EPB41L3, EPHB6, EPM2A, EPM2AIP1, EPS15L1, ERLIN2, ERMN, ESD, ESYT1, EXOC4, EXOC7, EZR, FAF2, FAHD2A, FAM171A1, FARP1, FARSA, FARSB, FASN, FBL, FBN1, FBXO2, FBXO41, FGA, FGB, FGG, FH, FHL1, FIS1, FKBP4, FKBP8, FLII, FLNA, FLNC, FLOT1, FLOT2, FMNL2, FN1, FN3K, FSCN1, FSD1, FSD1L, FTH1, FTL, FUBP3, FXR1, FYN, G3BP2, G6PD, GAD2, GAK, GALK1, GANAB, GAPDH, GAPVD1, GART, GBE1, GCDH, GCLM, GDAP1, GDI1, GDI2, GET3, GFAP, GIT1, GJA1, GLIPR2, GLS, GLTP, GLUL, GNA11, GNA13, GNAI1, GNAI2, GNAO1, GNAQ, GNAS, GNAZ, GNB1, GNB2, GNB5, GNG7, GNL1, GOT1, GOT2, GPD1, GPI, GPSM1, GRHPR, GRIA2, GRIA3, GRIPAP1, GRSF1, GSK3B, GSN, GSTK1, GSTM2, GSTM3, GSTP1, GUF1, GUK1, GYS1, HACD3, HADHA, HADHB, HAPLN2, HBA1, HBB, HBS1L, HDLBP, HEBP1, HEPACAM, HGS, HINT1, HIP1R, HK1, HMOX2, HNRNPA0, HNRNPA2B1, HNRNPA3, HNRNPD, HNRNPDL, HNRNPF, HNRNPH1, HNRNPH2, HNRNPH3, HNRNPK, HNRNPLL, HNRNPM, HNRNPR, HNRNPU, HNRNPUL1, HNRNPUL2, HOMER1, HP1BP3, HSD17B10, HSD17B4, HSDL2, HSP90AA1, HSP90AB1, HSP90B1, HSPA12A, HSPA12B, HSPA2, HSPA4, HSPA4L, HSPA5, HSPA8, HSPA9, HSPB1, HSPD1, HSPE1, HSPG2, HSPH1, HTT, HUWE1, HYOU1, IARS2, IDH2, IDH3A, IDH3B, IDH3G, IFIT5, IGSF8, IGSF9B, ILK, IMMT, IMPDH2, INA, INF2, IPO5, IPO9, IQSEC1, IQSEC2, ITCH, ITPKA, ITPR2, ITSN1, IVD, KBTBD11, KIAA0513, KIAA1217, KIF1A, KIF21A, KIF2A, KIF3A, KIF3B, KIF5A, KIF5B, KIF5C, KLC1, KPNA6, KPNB1, LAMA2, LAMA5, LAMB1, LAMB2, LAMC1, LANCL1, LAP3, LARP1, LARS2, LDHA, LDHB, LGALS1, LGALS3BP, LGI3, LIMCH1, LIMK1, LIN7A, LIPE, LLGL1, LMNA, LMNB2, LONP1, LRPPRC, LRRC40, LRRC47, LRSAM1, LSAMP, LUC7L2, LYPLAL1, MACF1, MACROD1, MADD, MAG, MAOB, MAP1A, MAP1B, MAP2, MAP2K1, MAP2K2, MAP2K4, MAP6, MAPK1, MAPK10, MAPK3, MAPK8IP3, MAPRE2, MAPRE3, MAPT, MARK2, MAST3, MAT2A, MATR3, MBP, MCCC1, MCCC2, MDH1, MDH2, MFF, MFN2, MGST3, MIF, MINK1, MLC1, MLF2, MLST8, MMS19, MOG, MPI, MPP1, MPP2, MROH1, MSN, MT-CO2, MTCH1, MTCH2, MTHFD1, MTMR10, MTMR2, MTMR6, MTX2, MVP, MYADM, MYEF2, MYH10, MYH11, MYH14, MYH9, MYL6, MYO18A, MYO1C, MYO1D, MYO1E, MYO5A, MYO6, NAGK, NAMPT, NANS, NAP1L1, NAPA, NAPB, NAPG, NBAS, NBEA, NCAM1, NCAN, NCDN, NCKIPSD, NDRG1, NDRG2, NDUFA10, NDUFA12, NDUFA13, NDUFA5, NDUFA8, NDUFA9, NDUFB10, NDUFB4, NDUFB8, NDUFB9, NDUFS1, NDUFS2, NDUFS3, NDUFS4, NDUFS5, NDUFS6, NDUFS7, NDUFS8, NDUFV1, NDUFV2, NEDD4L, NEDD8, NEFH, NEFL, NEFM, NEGR1, NEK7, NF1, NFASC, NFS1, NGEF, NID1, NID2, NIPSNAP1, NIT2, NME1, NMRAL1, NNT, NONO, NOVA2, NPEPPS, NPLOC4, NPM1, NPTN, NRBP1, NRBP2, NSF, NSFL1C, NTM, NTRK2, NUBPL, NUCLEOLIN, NUDCD3, NUMA1, OAT, OGDH, OGDHL, OGT, OLA1, OMG, OPA1, OPCML, OPTN, OSBPL1A, OSBPL8, OSTF1, OTUB1, OXCT1, OXR1, OXSR1, PA2G4, PABPC1, PABPC1L2A, PACS1, PACSIN1, PADI2, PAFAH1B1, PAFAH1B2, PAFAH1B3, PALM, PANK4, PARK7, PARP1, PC, PCBP1, PCBP2, PCK2, PCLO, PCMT1, PCYT2, PDCD6IP, PDE1B, PDE2A, PDHA1, PDHB, PDHX, PDIA3, PDK2, PDK3, PDXK, PEBP1, PEX5L, PFKL, PFKM, PFKP, PFN1, PFN2, PGAM1, PGK1, PHACTR1, PHAF1, PHB1, PHB2, PHGDH, PHPT1, PHYHIP, PHYHIPL, PI4KA, PICALM, PIK3R1, PIN1, PIP4K2A, PIP4K2B, PIP4K2C, PIP5K1C, PKM, PLA2G6, PLAA, PLCD1, PLCD3, PLEC, PLEKHA1, PLEKHA2, PLEKHA5, PLEKHB1, PLP1, PMP2, PMVK, PNPT1, POR, PPFIA2, PPFIA3, PPIA, PPIL1, PPM1E, PPME1, PPOX, PPP1CB, PPP1CC, PPP1R9A, PPP1R9B, PPP2R1A, PPP2R2A, PPP2R5D, PPP3CA, PPP6C, PPT1, PRDX1, PRDX2, PRDX3, PRDX5, PRDX6, PRELP, PREP, PREX1, PRKAA1, PRKAB2, PRKACB, PRKAG1, PRKAR1A, PRKAR2B, PRKCA, PRKCB, PRKCE, PRKCG, PRKDC, PRKRA, PRNP, PRPS1, PSAT1, PSD3, PSMA5, PSMC1, PSMC3, PSMC4, PSMC5, PSMC6, PSMD1, PSMD11, PSMD12, PSMD2, PSMD3, PSMD4, PSMD6, PSMF1, PTBP1, PTGDS, PTGES3, PTGR3, PTK2B, PTPN23, PTPRS, PTPRZ1, PTRHD1, PURA, PYGB, PYGM, QDPR, RAB10, RAB11FIP5, RAB14, RAB18, RAB1A, RAB23, RAB2A, RAB31, RAB39B, RAB3A, RAB3B, RAB3C, RAB3GAP1, RAB3GAP2, RAB5A, RAB5B, RAB5C, RAB6B, RAB7A, RABGAP1, RAC1, RALA, RALY, RAN, RANBP1, RAP1A, RAP1GAP, RAP1GDS1, RAP2A, RAPGEF2, RAPGEF4, RASAL2, RBFOX1, RBM14, RBM39, RBM4, RBP1, RDH11, RGS7, RHEB, RHOB, RHOG, RHOT1, RIC8A, RIMS3, RNH1, RPA3, RPH3A, RPL12, RPL13, RPL15, RPL18, RPL18A, RPL19, RPL21, RPL23, RPL27A, RPL28, RPL3, RPL32, RPL4, RPL6, RPL7, RPL7A, RPL8, RPLP2, RPS10, RPS11, RPS15A, RPS16, RPS2, RPS24, RPS3, RPS6, RPS6KA2, RPS6KA5, RPS7, RPS8, RPS9, RPTOR, RRAS, RTCA, RTCB, RTN3, RTN4, RUFY3, S100B, SACM1L, SACS, SAMHD1, SAMM50, SAR1A, SARDH, SARS2, SBF1, SBSPON, SCFD1, SCN2A, SCP2, SCRN1, SDCBP, SDHA, SDR39U1, SEC13, SEC14L2, SEC22B, SEC23A, SEC24C, SEC31A, SESTD1, SFPQ, SFXN1, SFXN3, SH3BGRL2, SH3GL2, SH3GLB2, SHANK3, SHMT2, SIK3, SIRT2, SIRT5, SKIC2, SKIC3, SKIC8, SLC12A2, SLC12A5, SLC1A2, SLC1A3, SLC25A11, SLC25A12, SLC25A13, SLC25A22, SLC25A3, SLC25A4, SLC25A5, SLC25A6, SLC3A2, SLC44A1, SLC4A1, SLC4A10, SLC4A4, SLC8A2, SMAP1, SNAP25, SNAP91, SNCA, SND1, SNPH, SNTA1, SNX1, SNX17, SNX27, SNX3, SNX30, SNX4, SNX6, SNX9, SOD1, SOD2, SORBS1, SPHK2, SPTAN1, SPTBN1, SPTBN2, SPTBN4, SRC, SRCIN1, SRPRB, SRR, SSBP1, STAT1, STAT3, STAT5B, STK32C, STK38L, STK39, STOM, STOML2, STRAP, STX12, STX1A, STX1B, STXBP1, STXBP3, STXBP6, SUCLA2, SUCLG1, SUCLG2, SUGT1, SYN1, SYN2, SYN3, SYNCRIP, SYNE1, SYNGAP1, SYNJ1, SYNPO, SYT1, TAB1, TACO1, TAF15, TANC2, TARDBP, TBC1D15, TBC1D17, TBC1D4, TBC1D9B, TBCB, TBCD, TBK1, TCP1, TECR, TF, TFCP2, TGM2, THNSL1, THY1, TIMM44, TINAGL1, TJP1, TKT, TLN1, TLN2, TMOD2, TMT1A, TNR, TNS1, TOLLIP, TP53BP1, TPD52, TPI1, TPM3, TPP1, TPPP, TPPP3, TRAF3, TRAP1, TRAPPC10, TRIM2, TRIM25, TRIM28, TRIM3, TRIM36, TRIO, TSFM, TSLIG3A, TTLL12, TUBA4A, TUBA8, TUBB, TUBB2A, TUBB2B, TUBB3, TUBB4A, TUBB4B, TUBB6, TUBB8, TUFM, TWF2, TXNL1, TXNRD2, UBA1, UBA5, UBA6, UBAP2L, UBE2N, UBE4A, UBR4, UBXN6, UCHL1, UCHL5, UFL1, ULK3, UNC13A, UPF1, UQCRB, UQCRC1, UQCRC2, UQCRFS1, UQCRQ, USO1, USP14, USP5, USP9X, VAT1, VCAN, VCL, VCP, VCPIP1, VDAC1, VDAC2, VDAC3, VIM, VPS11, VPS16, VPS18, VPS29, VPS33A, VPS33B, VPS35, VPS4A, VPS4B, VPS51, VPS52, VSNL1, VTA1, VWA1, VWA8, WARS2, WDR1, WDR37, WDR47, WDR7, WIPI2, XPO1, XRCC5, XRCC6, YARS2, YWHAB, YWHAE, YWHAG, YWHAH, YWHAQ, YWHAZ, ZW10

Column: 40478_2025_2084_MOESM5_ESM.xls-SPC_comp-gene
Genes (456): AAK1, ABCD3, ABR, ACACA, ACADS, ACLY, ACSF2, ACSL3, ACSL6, ACTB, ACTN1, ACTN4, ADAP1, ADCY2, AGAP3, AGFG1, AHSA1, AIMP2, AIP, AKT1, ALDH2, ALDOA, ALDOC, ANK1, ANK2, ANK3, ANLN, ANXA1, ANXA5, ANXA6, ANXA7, AP2A1, AP2A2, AP2B1, AP2M1, AP3B2, AP3D1, AQP1, AQP4, ARF4, ARF6, ARL1, ARL2, ARL3, ARL8B, ARPC2, ARPC3, ARPC4, ASAH1, ATG3, BAG6, BIN1, BLVRB, BROX, C2CD2, CADM3, CALM3, CALR, CAND1, CAP1, CAP2, CAPZB, CAV1, CBR1, CD59, CD81, CD9, CDC42, CDK18, CDK5, CHDH, CISD1, CKAP5, CLIC4, CLU, CNDP2, CNTN1, COASY, COMT, COPA, COPB2, COPE, COPG1, COQ8A, COQ9, CORO7, COX5B, CPNE1, CPNE6, CRIP2, CRYAB, CRYM, CSDE1, CSK, CSRP1, DAAM2, DBNL, DCLK1, DCLK2, DCTN1, DCTN2, DCTN4, DDAH1, DDB1, DDX1, DDX17, DDX3X, DDX5, DHX9, DLG2, DMXL2, DNM1L, DOCK4, EFHD2, EHD1, EHD3, ELMO1, ELMO2, ELOC, EMD, ENPP6, EPM2A, ESYT1, EXOC4, FAF2, FARP1, FBN1, FHL1, FIS1, FKBP4, FKBP8, FLII, FLNA, FLNC, FLOT1, FLOT2, FMNL2, FN3K, FSCN1, FSD1, FSD1L, FUBP3, FXR1, FYN, G6PD, GAK, GALK1, GANAB, GCDH, GDAP1, GFAP, GIT1, GLTP, GNA11, GNA13, GNAI1, GNAI2, GNAQ, GNAZ, GNB5, GNL1, GRHPR, GSTK1, GSTM2, GSTM3, GSTP1, GYS1, HACD3, HBB, HBD, HBS1L, HDHD5, HEBP1, HGS, HINT1, HIP1R, HMOX2, HSDL2, HSPB1, HUWE1, HYOU1, IDH3A, IDH3B, IDH3G, IFIT5, IGSF8, ILK, INF2, IPO5, IPO9, ITCH, ITPR2, IVD, KIF1A, KIF2A, KIF5A, KIF5C, KLC1, LAMA2, LAMA5, LAMB1, LAMB2, LAMC1, LARP1, LDHA, LDHB, LGI3, LIMK1, LMNA, LMNB2, LSAMP, MACF1, MAG, MAP1A, MAP1B, MAP6, MATR3, MBP, MFN2, MGST3, MIF, MINK1, MLC1, MMS19, MOG, MPI, MTCH1, MTCH2, MTMR2, MVP, MYADM, MYH10, MYH11, MYH14, MYH9, MYL6, MYO1C, MYO1D, MYO1E, MYO5A, MYO6, NAGK, NAMPT, NCAM1, NCAN, NCDN, NDRG1, NDRG2, NEDD8, NEGR1, NEK7, NF1, NFASC, NFS1, NID1, NID2, NIT2, NONO, NPTN, NRBP2, NSF, NUBPL, NUMA1, OAT, OGDHL, OLA1, OPA1, OSTF1, OTUB1, OXR1, OXSR1, PA2G4, PADI2, PALM, PANK4, PARK7, PARP1, PCBP1, PCBP2, PDIA3, PDK3, PDPK1, PDXK, PEBP1, PGAM1, PGK1, PHB1, PHB2, PIN1, PLCD1, PLCD3, PLEC, PMVK, PNPT1, PPIA, PPIL1, PPM1E, PPME1, PPT1, PRDX1, PRDX2, PRDX3, PRDX5, PRDX6, PRELP, PREX1, PRKDC, PRKRA, PRPS1, PSMD1, PSMD2, PSMD3, PSMD6, PSMF1, PTBP1, PTGDS, PTPA, PTPRS, PURA, PYGB, PYGM, RAB10, RAB14, RAB18, RAB1A, RAB1B, RAB23, RAB2A, RAB31, RAB3A, RAB3C, RAB5A, RAB5B, RAB5C, RAB6B, RAB7A, RAC1, RACK1, RALA, RALY, RAN, RAP1A, RAP2A, RBM14, RBM39, RBM4, RDH11, RHEB, RHOB, RHOG, RRAGA, RRAS, RTCA, RTCB, RTN3, RTN4, RTRAF, RUFY3, S100B, SAR1A, SARDH, SCFD1, SCRN1, SDHA, SEC13, SFPQ, SFXN1, SFXN3, SIK3, SKIC3, SKIC8, SMAP1, SND1, SNTA1, SNX1, SNX17, SNX27, SNX3, SNX4, SNX6, SNX9, SPART, SPHK2, SRC, SRPRB, SRR, STAT1, STAT3, STK39, STOM, STRAP, STX12, STX1B, SYN1, SYN2, SYNE1, SYNJ1, SYT1, TAB1, TACO1, TBCB, TBCD, TBK1, TECR, TF, TFCP2, TGM2, THY1, TKT, TLN1, TLN2, TMOD2, TPD52, TPM3, TPP1, TPPP, TPPP3, TRAF3, TRAP1, TRIM2, TWF2, TXNL1, UBA1, UBA6, UBE2N, UBE4A, UBR4, UBXN6, UCHL1, UFL1, ULK3, USO1, USP9X, VAMP2, VAT1, VDAC1, VDAC2, VDAC3, VPS16, VPS18, VPS29, VPS35, VPS4A, VPS4B, VPS52, VTA1, VWA1, VWA8, WDR1, WDR37, WDR7, WIPI2, XPO1, XRCC5, XRCC6, ZW10
